Source: Rummagene, which extracts columns of genes from supplementary tables. Genes are given as human symbols even where the study used another organism, and not in the table's order.

Genes (30): APC, EZH2, MDM2, POT1, CTNNB1, ATM, WT1, BIRC6, GCM2, ASXL3, PTH, ZFX, TNFSF10, RASSF1, BAX, PRDM2, BCL2, CDH1, VEGFA, LRP5, FAS, MYC, HIC1, MEN1, SMAD3, VDR, KRT19, NDUFA13, IGF1, KRT8
Column: fendo-14-1180211.nxml--Gene
Caption: localization in cells, in order that genetic pathways related to these proteins are detected. **Table 2**  Genomics of parathyroid adenoma developmentCaSRMEN1CCND1/PRAD1CDKIZFXCTNNB1EZH2POT1LRP5APCRASSF1AErb/ηer-1/EGFRSMAD3ASXL3CDC73/HRPT2GCM2APOLLONBCL2CK19CK18CHROMOGRANIN ABAXPTHATMMDM2CK8SYNAPTOPHYSINFLIPTRAILSFRP1 and SFRP2 and SFRP4WT1RIZ1HIC1c-METMYCCDH1VEGFFGFTGFβIGF1FASVDRCYP27B1 and CYP24A1NDUFA13

Paper: PMC10200975
